Gene lists read by software from the paper's tables and supplementary files (Rummagene). Names were converted to human gene symbols, whatever the organism studied; row order is not kept.

Genes (13): AQP1, AQP10, AQP11, AQP12A, AQP2, AQP3, AQP4, AQP5, AQP6, AQP7, AQP8, AQP9, MIP
Column: v1.xml-Table_1-Member

Genes (7): AQP1, AQP2, AQP3, AQP4, AQP7, AQP8, AQP9
Column: v1.xml-Table_2-Targeting_AQP_subtypes

Paper: PMC13695648
